Paper: PMC7352135
Source: Rummagene, which extracts columns of genes from supplementary tables. Genes are given as human symbols even where the study used another organism, and not in the table's order.

Column: BMRI2020-1980921.nxml--Node
Caption: The top 20 nodes, including 17 upregulated and 3 downregulated genes were summarized in **Table 2**  The key genes (top 20) in the PPI network in ESCCMYCPCNAAURKBSTAT1CXCL12POLR2KCDC20PIK3CACDC6PRKDCSHMT2CHEK1PPARGC1AMAGOHSERPINE1CCR1LYNHK2WDR12PIK3R1
Genes (20): AURKB, CCR1, CDC20, CDC6, CHEK1, CXCL12, HK2, LYN, MAGOH, MYC, PCNA, PIK3CA, PIK3R1, POLR2K, PPARGC1A, PRKDC, SERPINE1, SHMT2, STAT1, WDR12
